Paper: PMC9452299
Source: Rummagene, which extracts columns of genes from supplementary tables. Genes are given as human symbols even where the study used another organism, and not in the table's order.

Column: 41586_2022_5105_MOESM5_ESM.xlsx-Sheet_1-Nearest_Ensembl
Caption: MYB-deficient P14 TEX cells and TPEX cells sorted for differential expression of CD62L (Fig. **3**)  List of genes differentially expressed between control and Myb-cKO P14 subsets and bound by MYB in human T cells
Genes (1424): AASDH, AATF, ABCB8, ABCG1, ABHD2, ABHD4, ABI1, ABI3, ABLIM1, ABLIM2, ABTB2, ABTB3, ACAD9, ACADVL, ACAP2, ACOT11, ACOXL, ACP5, ACSS1, ACSS2, ACTN4, ACTR1B, ADA, ADAM8, ADAP1, ADAT2, ADD3, ADGRG1, ADGRG3, ADGRL2, ADRB1, ADRM1, AFG2B, AFG3L2, AFTPH, AGO2, AGPAT4, AGTRAP, AHCY, AHCYL1, AHCYL2, AHDC1, AHNAK, AHR, AIM2, AKIRIN1, ALDH5A1, AMDHD2, AMIGO2, AMN1, AMOTL1, AMZ2, ANAPC1, ANGPTL2, ANKH, ANKRD10, ANO10, ANO6, ANP32A, ANTXR2, ANXA5, ANXA6, AOAH, AP1S2, AP2B1, APBB1IP, APOBEC1, APOBEC2, APOL1, APOL2, APOL3, AQP1, ARAP3, ARFIP2, ARHGAP10, ARHGAP15, ARHGAP18, ARHGAP26, ARHGAP39, ARHGAP4, ARHGDIB, ARHGEF18, ARHGEF2, ARK2C, ARL2BP, ARL4C, ARL4D, ARL5C, ARL6, ARL6IP1, ARL6IP5, ASAP2, ASB2, ASNS, ATF6B, ATG7, ATM, ATOSB, ATP10D, ATP1A1, ATP1B1, ATP1B3, ATP2A2, ATP2A3, ATP2B1, ATP2B4, ATP5F1A, ATP5F1B, ATP6V1G3, ATP8A2, ATP8B4, ATXN7L3B, B3GNT2, B3GNT5, B4GALNT4, B4GALT7, BAG3, BAG6, BAIAP3, BATF, BCL2, BCO1, BDH1, BEND3, BFSP1, BHLHE40, BIN1, BIRC2, BLOC1S1, BLTP3A, BLTP3B, BMP7, BNIP3L, BOC, BRDT, BRI3BP, BST1, BTBD2, BTBD8, BTG2, BTLA, C12orf43, C12orf57, C12orf75, C16orf54, C1GALT1, C1QTNF6, C22orf15, C2orf72, C5orf24, C9orf152, C9orf40, CAB39, CAB39L, CABLES1, CACNA1I, CAD, CAMK1D, CAMK2B, CAMK2N1, CAMK4, CAMKK2, CARD19, CARHSP1, CARM1, CASTOR1, CBX5, CCDC102A, CCDC112, CCDC126, CCDC15, CCDC18, CCDC28B, CCDC86, CCDC93, CCDC97, CCM2, CCND2, CCNG1, CCP110, CCR1, CCR2, CCR7, CCR8, CCR9, CCZ1, CCZ1B, CD101, CD164, CD200R1, CD200R1L, CD24, CD244, CD40LG, CD44, CD47, CD5, CD53, CD59, CD6, CD69, CD70, CD72, CD80, CD82, CD83, CD84, CD86, CD8A, CD9, CD96, CDC14B, CDC14C, CDC25A, CDC25B, CDC42EP3, CDC5L, CDC6, CDH17, CDH5, CDK16, CDK17, CDK2AP2, CDK5R1, CDK5RAP3, CDKN1B, CDKN1C, CDKN2D, CEACAM16, CEBPZ, CELF2, CENPU, CEP70, CERK, CERKL, CFAP300, CFLAR, CHAC1, CHIA, CHKA, CHM, CHMP1B, CHPF, CHST11, CHST2, CHST3, CHSY1, CIB1, CIB2, CITED2, CLDN34, CLINT1, CLPB, CLUH, CMAS, CMPK2, CMTM3, CMTM7, CNOT6L, CNP, COCH, COLQ, COPRS, COQ8A, CORO1B, CORO2A, CORO2B, COTL1, CPD, CPM, CPNE3, CPSF1, CRCP, CRIP1, CRLF3, CRMP1, CRY1, CSF1, CSF2RB, CSRNP1, CSRNP2, CSTA, CTBP2, CTC1, CTDSP1, CTIF, CTNNAL1, CTSE, CUL5, CWC27, CX3CR1, CXCL10, CXCR3, CXCR4, CXCR5, CXCR6, CYB5A, CYP51A1, CYTH1, DAB2IP, DAPK2, DCAKD, DCBLD2, DCK, DCLK1, DDX10, DDX17, DENND10, DENND3, DENND4A, DENND5A, DENND6A, DESI1, DGCR6L, DGKA, DGKG, DGLUCY, DHCR24, DHRS11, DHRS3, DIAPH3, DLC1, DMRTA2, DNAJC11, DNAJC12, DNMT1, DOCK2, DOCK4, DOCK5, DOK2, DPF3, DPP4, DPP9, DPY19L3, DPYSL3, DRC1, DRC4, DROSHA, DSCC1, DSE, DTX1, DUSP10, DUSP14, DUSP22, DUSP4, DUSP6, DYM, DYNLT1, E2F1, E2F3, ECSIT, ECT2L, EEIG2, EEPD1, EFHD2, EGLN3, EGR1, EGR2, EGR3, EHD3, EIF2B3, EIF3B, EIF3J, EIF4G2, ELAC2, ELF1, ELF4, ELK4, ELOVL4, ELOVL6, ELP4, EMB, EME1, EMID1, EMILIN2, EMP1, ENDOD1, ENDOU, ENPP1, ENPP2, ENPP5, ENTPD1, ENTPD7, EOMES, EPAS1, EPB41L5, EPHA3, EPHX1, EPOP, EPS15L1, EPSTI1, ERG, ERGIC1, ESM1, ETFB, ETS1, ETV3, ETV4, EVA1B, EVI2B, EVI5L, EXOC1, EXOC6B, EXPH5, EXT1, EXT2, EXTL3, F2RL3, FAAH, FADS2, FAM107B, FAM117A, FAM117B, FAM124B, FAM171A1, FAM174B, FAM177A1, FAM221A, FAM241A, FAM32A, FAM53B, FAM78A, FAM81A, FAM89B, FANCA, FANCM, FASLG, FASN, FASTKD4, FAXC, FBXO27, FBXO28, FCGR2A, FDPS, FES, FGFR1, FGL2, FIGNL1, FKBPL, FLNA, FLNB, FLT3LG, FN1, FNDC3B, FOXM1, FOXN2, FPGS, FRMD4B, FRMD5, FRY, FRYL, FRZB, FUS, FUT4, FUT8, FYN, FZD4, GADD45G, GALC, GALNT10, GALNT14, GAS2, GAS2L1, GAS6, GBP2, GCAT, GCH1, GCNT1, GDF11, GDPD5, GEN1, GFI1, GFOD1, GGT1, GGTLC1, GGTLC2, GIMAP4, GIMAP5, GIN1, GIPC2, GJB2, GLIPR2, GLIS1, GMFB, GMFG, GMPS, GNA14, GNA15, GNG2, GNL1, GNL2, GNL3, GOLM1, GPAM, GPATCH2L, GPATCH4, GPD1L, GPD2, GPR160, GPR162, GPR174, GPR18, GPR183, GPR34, GPR55, GPR65, GPR68, GPRIN3, GPSM2, GPX8, GRAMD2B, GRAMD4, GRAP2, GRINA, GRK5, GSK3B, GSKIP, GSN, GTF2H4, GTF3C5, GUCY1A1, GUCY2D, GZF1, GZMA, GZMB, H6PD, HAPLN1, HBS1L, HCFC1R1, HCST, HDAC11, HDGF, HDGFL2, HDHD3, HDLBP, HEATR1, HEG1, HEXD, HIF1A, HIRIP3, HK2, HLA-DOB, HLA-E, HMGA1, HNRNPA2B1, HNRNPLL, HNRNPU, HOOK3, HOPX, HPCAL1, HS3ST3B1, HSD11B1, HSD17B11, HSD17B7, HSDL1, HSH2D, HSP90AB1, HSPA4L, HSPA9, HSPBAP1, HYCC1, ICA1L, ICAM2, ICOS, ID2, IDE, IDH2, IER2, IER3, IER5L, IFIH1, IFIT2, IFIT3, IFITM10, IFITM3, IFNAR2, IFNGR1, IFT56, IFT70A, IFT70B, IFT80, IGF1R, IGFBP7, IGSF6, IKBIP, IKZF2, IL12RB1, IL12RB2, IL17RA, IL18RAP, IL1R2, IL21, ILDR1, IMMT, IMPA2, INF2, INO80D, INSIG1, IPO11, IPO5, IPPK, IQCB1, IRF2, IRF2BPL, IRF4, IRF5, IRGM, ISM1, ISYNA1, ITGA1, ITGA6, ITGAX, ITGB1, ITGB3, ITGB7, ITM2A, ITM2B, ITPK1, JAZF1, JDP2, JUND, KANK3, KAT2B, KATNB1, KBTBD11, KBTBD2, KBTBD7, KCNC1, KCNIP3, KCNN4, KCTD14, KCTD17, KDM5B, KDM7A, KDM8, KHSRP, KIAA0825, KIAA1549, KIAA1549L, KIAA1671, KIAA1958, KIF13B, KIF14, KIF18B, KIF1B, KIF2C, KIT, KLF10, KLF11, KLF12, KLF2, KLF4, KLHDC1, KLHDC2, KLHDC4, KLHL22, KLHL24, KLHL6, KLRD1, KLRK1, KNOP1, KNTC1, KPNB1, KRAS, KREMEN2, KYNU, L1CAM, LAIR1, LAMC1, LAMC2, LAMP1, LARP1B, LAS1L, LAT, LATS2, LAX1, LCK, LDLRAP1, LEF1, LGALS1, LGALS3, LGALS8, LINGO1, LITAF, LMAN2, LMBRD1, LMNB2, LONP1, LPIN1, LPIN2, LPXN, LRCH3, LRPPRC, LRRC14B, LRRC49, LRRC59, LRRC61, LRRN4, LSS, LTB, LY9, LY96, LYAR, MAFB, MAN1C1, MANSC1, MAOA, MAP2K3, MAP3K2, MAP3K8, MAP4K1, MAP7, MAPK10, MAPK8IP1, MAPKAPK2, MARCKSL1, MBOAT4, MBP, MBTPS1, MCCC2, MCEMP1, MCF2L, MCOLN2, MCTP2, MCUB, MED12L, MED25, MEF2C, MEI1, METRNL, MEX3B, MGAT1, MGAT3, MGAT4A, MGST2, MICAL2, MID1, MIF4GD, MILR1, MKNK2, MLEC, MMD, MMP9, MNDA, MORF4L2, MPP1, MPP2, MRPL16, MRPL2, MRPL38, MRPL58, MSH6, MSMO1, MSN, MTFR2, MTMR6, MTUS1, MUC20, MVK, MXI1, MYADM, MYB, MYBL2, MYL4, MYLIP, MYO10, MYO19, MYO1C, MYO1E, MYO1G, N4BP2L1, NAA15, NAB1, NAB2, NABP1, NADK2, NAGK, NAGLU, NANOS1, NAPSA, NCALD, NCAPD2, NCAPH, NCLN, NCOA4, NDC1, NDNF, NDRG1, NDUFS2, NECAP1, NECAP2, NEDD4, NEDD4L, NEDD9, NEK4, NEK7, NELFE, NFAM1, NFATC1, NFE2, NFE2L2, NFKB1, NFKBIZ, NGLY1, NIBAN2, NID2, NINL, NIPAL3, NKG7, NLE1, NLK, NLN, NMI, NOC2L, NOD1, NOLC1, NOMO1, NOS1, NOTCH2, NPHP1, NR2F6, NR3C1, NR4A1, NRGN, NRP1, NRROS, NSA2, NSFL1C, NSG2, NSL1, NT5C, NT5E, NTPCR, NUBPL, NUCLEOLIN, NUDT11, NUP133, NUP210, NUP62, NVL, NXNL2, OAS1, OASL, OCIAD2, ODC1, OLFML2A, OR2V2, ORAI3, ORMDL3, OSBPL8, OSBPL9, OSGIN1, OSM, OSTF1, OTULIN, OTULINL, OVOL2, OXSR1, P2RX4, P2RX7, P2RY10, P2RY12, P2RY14, PAG1, PAK2, PALD1, PAQR5, PC, PCED1B, PDCD1, PDE10A, PDE2A, PDE4A, PDHX, PDIA5, PDLIM1, PDXDC1, PDZK1IP1, PECAM1, PELI1, PEX10, PEX26, PFAS, PFKM, PGGHG, PGM2L1, PGPEP1, PGS1, PHC3, PHF11, PHF13, PHF19, PHTF2, PI4K2B, PICALM, PIEZO1, PIGG, PIK3R5, PIK3R6, PIM2, PIP4K2A, PIP4P2, PIPOX, PITPNC1, PITRM1, PKDCC, PKM, PKP4, PLAAT3, PLEKHA1, PLEKHB2, PLEKHF1, PLEKHG2, PLEKHG5, PLIN3, PLXNA1, PLXNC1, PLXND1, PMAIP1, PMVK, PNRC1, PNRC2, POC1B-GALNT4, POFUT2, POGK, POLE, POLE3, POLR1A, POLR3H, POM121, POM121C, POMT1, POPDC2, PPA1, PPIC, PPM1E, PPM1G, PPP1R14C, PPP1R18, PPP1R3G, PPP2R5C, PPP5C, PPRC1, PRDM1, PRDM5, PRDX4, PREP, PREX1, PRKAR1A, PRKCD, PRKD2, PRKDC, PRKX, PRMT2, PRMT2IP, PROS1, PRPF18, PRPF31, PRR36, PRR5, PRSS57, PRXL2A, PSAP, PSMB10, PSMB8, PSMC1, PSMD3, PTDSS2, PTEN, PTER, PTGER4, PTGFRN, PTMS, PTP4A2, PTPN12, PTPN18, PTPN4, PTPRE, PTPRK, PTPRO, PTRH1, PWWP2B, PYGM, QSER1, R3HDM4, RAB19, RAB33A, RAB37, RAB4A, RAB6A, RAB8A, RALA, RALYL, RAMP1, RANBP10, RAP1B, RAP1GAP2, RAP2A, RAP2B, RAPH1, RAPSN, RARA, RARG, RASA3, RASD2, RASGRP2, RASL11A, RASL12, RASSF2, RASSF3, RASSF6, RAVER1, RBL2, RBM44, RBM47, RBPJ, RCBTB1, RCC2, RCN3, RCSD1, REEP5, RELL1, RELN, REPS1, REPS2, RETREG1, RFLNB, RFTN1, RGCC, RGS1, RGS10, RGS14, RGS16, RGS3, RHBDL3, RHOC, RHOH, RHOQ, RIC1, RIC8A, RIGI, RILPL2, RIPK2, RIPOR2, RNF126, RNF138, RNF144A, RNF157, RNF166, RNF167, RNF19B, RNF213, RNF32, RNF38, RORA, RPAP2, RPH3A, RPN1, RPS27, RPS6KA5, RPUSD1, RPUSD3, RRAS2, RRM1, RRM2B, RRP12, RSAD2, RSU1, RUBCNL, RUNDC3B, RUNX1, RXRA, RYR1, S100A10, S100A8, S1PR1, SACK1D, SAMD3, SAMD4B, SAMHD1, SAT1, SAXO6, SBK1, SCART1, SCCPDH, SCML4, SCP2, SCRN3, SDC1, SEC14L1, SEC24A, SELENON, SELL, SELPLG, SEMA4B, SEMA4F, SEMA6B, SEPHS2, SEPSECS, SEPTIN1, SERBP1, SERINC5, SERPINB1, SERPINE2, SERPINI1, SERTAD2, SETD3, SF3A2, SFXN3, SGK1, SGK3, SGMS1, SGSM3, SH2D1A, SH2D2A, SH3BP1, SH3BP2, SH3BP5, SH3GL3, SIAH2, SIDT1, SIGIRR, SIL1, SIRPA, SIRPB1, SIRPG, SKAP1, SKI, SKP2, SLA2, SLAMF6, SLAMF7, SLC12A2, SLC12A7, SLC15A1, SLC16A10, SLC16A2, SLC17A9, SLC19A1, SLC19A2, SLC1A3, SLC1A4, SLC1A5, SLC25A10, SLC25A12, SLC25A24, SLC25A33, SLC25A39, SLC25A42, SLC27A4, SLC28A2, SLC29A1, SLC2A6, SLC2A8, SLC35G1, SLC38A8, SLC39A14, SLC39A6, SLC41A2, SLC43A3, SLC4A7, SLC66A3, SLC7A1, SLC7A5, SLC8B1, SLC9A6, SLC9A9, SLCO2B1, SLCO3A1, SLFN12, SLFN12L, SLFN5, SMAD3, SMAD4, SMAD7, SMAP2, SMC5, SMIM15, SMIM24, SMIM33, SMPD4, SMPDL3A, SMYD2, SNRNP70, SNTB1, SNX10, SNX2, SNX20, SNX9, SOAT2, SOCS2, SOCS3, SOCS6, SP110, SP140, SPATA24, SPINT2, SPIRE1, SPN, SPOCK2, SPP1, SPPL3, SPRY1, SPRY2, SPTY2D1, SQLE, SRBD1, SREBF2, SRGN, SRP54, SRRD, SRRM1, SSBP3, SSH2, SSRP1, ST14, ST3GAL1, ST3GAL6, ST6GALNAC3, ST8SIA4, STARD10, STAT5A, STAU2, STEAP3, STIM1, STK32C, STK35, STK38, STK39, STMN2, STON2, STX11, STX2, STX7, SULF2, SULT2B1, SUN1, SUPT16H, SUPV3L1, SUSD1, SUV39H1, SV2C, SWAP70, SYCP3, SYF2, SYK, SYPL1, SYTL1, SYTL3, TACC1, TAF11, TAF5, TAGAP, TAPT1, TAS1R1, TBC1D10C, TBC1D2, TBC1D20, TBCE, TBL1XR1, TBX21, TCF4, TCF7, TCP1, TCP11L1, TCTN1, TDP1, TECPR2, TENT5A, TENT5C, TESC, TESK1, TESPA1, TEX2, TG, TGFBR2, TGFBR3, THEMIS, THEMIS2, TIAM1, TICRR, TIFAB, TIMM44, TIMP2, TJP2, TK2, TLE4, TLNRD1, TM7SF3, TMC6, TMC8, TMCC1, TMCC3, TMEM109, TMEM184C, TMEM185B, TMEM242, TMEM250, TMEM255A, TMEM273, TMEM59, TMIGD1, TMPRSS13, TMTC4, TNFAIP3, TNFRSF14, TNFRSF18, TNFRSF25, TNFRSF4, TNFSF10, TNFSF11, TNFSF13B, TNFSF14, TNFSF4, TNFSF8, TNFSF9, TNIP3, TOB1, TOMM40, TOMM70, TOX2, TP53RK, TP73, TPCN1, TPM1, TPRG1L, TRABD2B, TRAF1, TRAFD1, TRAK1, TRERF1, TRIB1, TRIM28, TRIM34, TRMO, TRPC4AP, TRPM1, TRPS1, TRPV2, TSEN2, TSPAN13, TSPAN14, TSPAN17, TSPAN2, TTC39B, TTLL11, TUBB6, TUG1, TUSC3, TXK, TXNDC5, TXNIP, UBA1, UBASH3A, UBASH3B, UBL3, UBR7, UNC13D, URB2, USE1, USP28, USP3, USP5, USP51, USP6NL, UST, UXS1, VAMP4, VAMP5, VANGL2, VAT1L, VCP, VEZF1, VIM, VPS37B, VPS50, VRK3, VWA8, WDFY1, WDHD1, WDPCP, WDR31, WDR35, WDR4, WDR6, WDR90, XAF1, XCL1, XCL2, XCR1, XIAP, XKR5, XRCC1, XRN2, XYLB, XYLT1, YBX1, YBX3, YPEL2, ZBED4, ZBP1, ZBTB12, ZBTB18, ZBTB4, ZC3H12C, ZC3H7B, ZC3HAV1L, ZCCHC14, ZDHHC20, ZFP36, ZFP36L1, ZFPM1, ZMYM5, ZNF195, ZNF280B, ZNF341, ZNF429, ZNF598, ZNF678, ZNF695, ZNF700, ZNRF2, ZRANB3, ZWINT

Column: 41586_2022_5105_MOESM5_ESM.xlsx-Sheet_1-Gene_Name
Genes (1425): AASDH, AATF, ABCB8, ABCG1, ABHD2, ABHD4, ABI1, ABI3, ABLIM1, ABLIM2, ABTB2, ABTB3, ACAD9, ACADVL, ACAP2, ACOT11, ACOXL, ACP5, ACSS1, ACSS2, ACTN4, ACTR1B, ADA, ADAM8, ADAP1, ADAT2, ADD3, ADGRG1, ADGRG3, ADGRL2, ADRB1, ADRM1, AFG2B, AFG3L2, AFTPH, AGO2, AGPAT4, AGTRAP, AHCY, AHCYL1, AHCYL2, AHDC1, AHNAK, AHR, AIM2, AKIRIN1, ALDH5A1, AMDHD2, AMIGO2, AMN1, AMOTL1, AMZ2, ANAPC1, ANGPTL2, ANKH, ANKRD10, ANO10, ANO6, ANP32A, ANTXR2, ANXA5, ANXA6, AOAH, AP1S2, AP2B1, APBB1IP, APOBEC1, APOBEC2, APOL1, APOL2, APOL3, AQP1, ARAP3, ARFIP2, ARHGAP10, ARHGAP15, ARHGAP18, ARHGAP26, ARHGAP39, ARHGAP4, ARHGDIB, ARHGEF18, ARHGEF2, ARK2C, ARL2BP, ARL4C, ARL4D, ARL5C, ARL6, ARL6IP1, ARL6IP5, ASAP2, ASB2, ASNS, ATF6B, ATG7, ATM, ATOSB, ATP10D, ATP1A1, ATP1B1, ATP1B3, ATP2A2, ATP2A3, ATP2B1, ATP2B4, ATP5F1A, ATP5F1B, ATP6V1G3, ATP8A2, ATP8B4, ATXN7L3B, B3GNT2, B3GNT5, B4GALNT4, B4GALT7, BAG3, BAG6, BAIAP3, BATF, BCL2, BCO1, BDH1, BEND3, BFSP1, BHLHE40, BIN1, BIRC2, BLOC1S1, BLTP3A, BLTP3B, BMP7, BNIP3L, BOC, BRDT, BRI3BP, BST1, BTBD2, BTBD8, BTG2, BTLA, C12orf43, C12orf57, C12orf75, C16orf54, C1GALT1, C1QTNF6, C22orf15, C2orf72, C5orf24, C9orf152, C9orf40, CAB39, CAB39L, CABLES1, CACNA1I, CAD, CAMK1D, CAMK2B, CAMK2N1, CAMK4, CAMKK2, CARD19, CARHSP1, CARM1, CASTOR1, CBX5, CCDC102A, CCDC112, CCDC126, CCDC15, CCDC18, CCDC28B, CCDC86, CCDC93, CCDC97, CCM2, CCND2, CCNG1, CCP110, CCR1, CCR2, CCR7, CCR8, CCR9, CCZ1, CCZ1B, CD101, CD164, CD200R1, CD200R1L, CD24, CD244, CD40LG, CD44, CD47, CD5, CD53, CD59, CD6, CD69, CD70, CD72, CD80, CD82, CD83, CD84, CD86, CD8A, CD9, CD96, CDC14B, CDC14C, CDC25A, CDC25B, CDC42EP3, CDC5L, CDC6, CDH17, CDH5, CDK16, CDK17, CDK2AP2, CDK5R1, CDK5RAP3, CDKN1B, CDKN1C, CDKN2D, CEACAM16, CEBPZ, CELF2, CENPU, CEP70, CERK, CERKL, CFAP300, CFLAR, CHAC1, CHIA, CHKA, CHM, CHMP1B, CHN2, CHPF, CHST11, CHST2, CHST3, CHSY1, CIB1, CIB2, CITED2, CLDN34, CLINT1, CLPB, CLUH, CMAS, CMPK2, CMTM3, CMTM7, CNOT6L, CNP, COCH, COLQ, COPRS, COQ8A, CORO1B, CORO2A, CORO2B, COTL1, CPD, CPM, CPNE3, CPSF1, CRCP, CRIP1, CRLF3, CRMP1, CRY1, CSF1, CSF2RB, CSRNP1, CSRNP2, CSTA, CTBP2, CTC1, CTDSP1, CTIF, CTNNAL1, CTSE, CUL5, CWC27, CX3CR1, CXCL10, CXCR3, CXCR4, CXCR5, CXCR6, CYB5A, CYP51A1, CYTH1, DAB2IP, DAPK2, DCAKD, DCBLD2, DCK, DCLK1, DDX10, DDX17, DENND10, DENND3, DENND4A, DENND5A, DENND6A, DESI1, DGCR6L, DGKA, DGKG, DGLUCY, DHCR24, DHRS11, DHRS3, DIAPH3, DLC1, DMRTA2, DNAJC11, DNAJC12, DNMT1, DOCK2, DOCK4, DOCK5, DOK2, DPF3, DPP4, DPP9, DPY19L3, DPYSL3, DRC1, DRC4, DROSHA, DSCC1, DSE, DTX1, DUSP10, DUSP14, DUSP22, DUSP4, DUSP6, DYM, DYNLT1, E2F1, E2F3, ECSIT, ECT2L, EEIG2, EEPD1, EFHD2, EGLN3, EGR1, EGR2, EGR3, EHD3, EIF2B3, EIF3B, EIF3J, EIF4G2, ELAC2, ELF1, ELF4, ELK4, ELOVL4, ELOVL6, ELP4, EMB, EME1, EMID1, EMILIN2, EMP1, ENDOD1, ENDOU, ENPP1, ENPP2, ENPP5, ENTPD1, ENTPD7, EOMES, EPAS1, EPB41L5, EPHA3, EPHX1, EPOP, EPS15L1, EPSTI1, ERG, ERGIC1, ESM1, ETFB, ETS1, ETV3, ETV4, EVA1B, EVI2B, EVI5L, EXOC1, EXOC6B, EXPH5, EXT1, EXT2, EXTL3, F2RL3, FAAH, FADS2, FAM107B, FAM117A, FAM117B, FAM124B, FAM171A1, FAM174B, FAM177A1, FAM221A, FAM241A, FAM32A, FAM53B, FAM78A, FAM81A, FAM89B, FANCA, FANCM, FASLG, FASN, FASTKD4, FAXC, FBXO27, FBXO28, FCGR2A, FDPS, FES, FGFR1, FGL2, FIGNL1, FKBPL, FLNA, FLNB, FLT3LG, FN1, FNDC3B, FOXM1, FOXN2, FPGS, FRMD4B, FRMD5, FRY, FRYL, FRZB, FUS, FUT4, FUT8, FYN, FZD4, GADD45G, GALC, GALNT10, GALNT14, GAS2, GAS2L1, GAS6, GBP2, GCAT, GCH1, GCNT1, GDF11, GDPD5, GEN1, GFI1, GFOD1, GGT1, GGTLC1, GGTLC2, GIMAP4, GIMAP5, GIN1, GIPC2, GJB2, GLIPR2, GLIS1, GMFB, GMFG, GMPS, GNA14, GNA15, GNG2, GNL1, GNL2, GNL3, GOLM1, GPAM, GPATCH2L, GPATCH4, GPD1L, GPD2, GPR160, GPR162, GPR174, GPR18, GPR183, GPR34, GPR55, GPR65, GPR68, GPRIN3, GPSM2, GPX8, GRAMD2B, GRAMD4, GRAP2, GRINA, GRK5, GSK3B, GSKIP, GSN, GTF2H4, GTF3C5, GUCY1A1, GUCY2D, GZF1, GZMA, GZMB, H6PD, HAPLN1, HBS1L, HCFC1R1, HCST, HDAC11, HDGF, HDGFL2, HDHD3, HDLBP, HEATR1, HEG1, HEXD, HIF1A, HIRIP3, HK2, HLA-DOB, HLA-E, HMGA1, HNRNPA2B1, HNRNPLL, HNRNPU, HOOK3, HOPX, HPCAL1, HS3ST3B1, HSD11B1, HSD17B11, HSD17B7, HSDL1, HSH2D, HSP90AB1, HSPA4L, HSPA9, HSPBAP1, HYCC1, ICA1L, ICAM2, ICOS, ID2, IDE, IDH2, IER2, IER3, IER5L, IFIH1, IFIT2, IFIT3, IFITM10, IFITM3, IFNAR2, IFNGR1, IFT56, IFT70A, IFT80, IGF1R, IGFBP7, IGSF6, IKBIP, IKZF2, IL12RB1, IL12RB2, IL17RA, IL18RAP, IL1R2, IL21, ILDR1, IMMT, IMPA2, INF2, INO80D, INSIG1, IPO11, IPO5, IPPK, IQCB1, IRF2, IRF2BPL, IRF4, IRF5, IRGM, ISM1, ISYNA1, ITGA1, ITGA6, ITGAX, ITGB1, ITGB3, ITGB7, ITM2A, ITM2B, ITPK1, JAZF1, JDP2, JUND, KANK3, KAT2B, KATNB1, KBTBD11, KBTBD2, KBTBD7, KCNC1, KCNIP3, KCNN4, KCTD14, KCTD17, KDM5B, KDM7A, KDM8, KHSRP, KIAA0825, KIAA1549, KIAA1549L, KIAA1671, KIAA1958, KIF13B, KIF14, KIF18B, KIF1B, KIF2C, KIT, KLF10, KLF11, KLF12, KLF2, KLF4, KLHDC1, KLHDC2, KLHDC4, KLHL22, KLHL24, KLHL6, KLRD1, KLRK1, KNOP1, KNTC1, KPNB1, KRAS, KREMEN2, KYNU, L1CAM, LAIR1, LAMC1, LAMC2, LAMP1, LARP1B, LAS1L, LAT, LATS2, LAX1, LCK, LDLRAP1, LEF1, LGALS1, LGALS3, LGALS8, LINGO1, LITAF, LMAN2, LMBRD1, LMNB2, LONP1, LPIN1, LPIN2, LPXN, LRCH3, LRPPRC, LRRC14B, LRRC49, LRRC59, LRRC61, LRRN4, LSS, LTB, LY9, LY96, LYAR, MAFB, MAN1C1, MANSC1, MAOA, MAP2K3, MAP3K2, MAP3K8, MAP4K1, MAP7, MAPK10, MAPK8IP1, MAPKAPK2, MARCKSL1, MBOAT4, MBP, MBTPS1, MCCC2, MCEMP1, MCF2L, MCOLN2, MCTP2, MCUB, MED12L, MED25, MEF2C, MEI1, METRNL, MEX3B, MGAT1, MGAT3, MGAT4A, MGST2, MICAL2, MID1, MIF4GD, MILR1, MKNK2, MLEC, MMD, MMP9, MNDA, MORF4L2, MPP1, MPP2, MRPL16, MRPL2, MRPL38, MRPL58, MSH6, MSMO1, MSN, MTFR2, MTMR6, MTUS1, MUC20, MVK, MXI1, MYADM, MYB, MYBL2, MYL4, MYLIP, MYO10, MYO19, MYO1C, MYO1E, MYO1G, N4BP2L1, NAA15, NAB1, NAB2, NABP1, NADK2, NAGK, NAGLU, NANOS1, NAPSA, NCALD, NCAPD2, NCAPH, NCLN, NCOA4, NDC1, NDNF, NDRG1, NDUFS2, NECAP1, NECAP2, NEDD4, NEDD4L, NEDD9, NEK4, NEK7, NELFE, NFAM1, NFATC1, NFE2, NFE2L2, NFKB1, NFKBIZ, NGLY1, NIBAN2, NID2, NINL, NIPAL3, NKG7, NLE1, NLK, NLN, NMI, NOC2L, NOD1, NOLC1, NOMO1, NOMO2, NOS1, NOTCH2, NPHP1, NR2F6, NR3C1, NR4A1, NRGN, NRP1, NRROS, NSA2, NSFL1C, NSG2, NSL1, NT5C, NT5E, NTPCR, NUBPL, NUCLEOLIN, NUDT11, NUP133, NUP210, NUP62, NVL, NXNL2, OAS1, OASL, OCIAD2, ODC1, OLFML2A, OR2V2, ORAI3, ORMDL3, OSBPL8, OSBPL9, OSGIN1, OSM, OSTF1, OTULIN, OTULINL, OVOL2, OXSR1, P2RX4, P2RX7, P2RY10, P2RY12, P2RY14, PAG1, PAK2, PALD1, PAQR5, PC, PCED1B, PDCD1, PDE10A, PDE2A, PDE4A, PDHX, PDIA5, PDLIM1, PDXDC1, PDZK1IP1, PECAM1, PELI1, PEX10, PEX26, PFAS, PFKM, PGGHG, PGM2L1, PGPEP1, PGS1, PHC3, PHF11, PHF13, PHF19, PHTF2, PI4K2B, PICALM, PIEZO1, PIGG, PIK3R5, PIK3R6, PIM2, PIP4K2A, PIP4P2, PIPOX, PITPNC1, PITRM1, PKDCC, PKM, PKP4, PLAAT3, PLEKHA1, PLEKHB2, PLEKHF1, PLEKHG2, PLEKHG5, PLIN3, PLXNA1, PLXNC1, PLXND1, PMAIP1, PMVK, PNRC1, PNRC2, POC1B-GALNT4, POFUT2, POGK, POLE, POLE3, POLR1A, POLR3H, POM121, POM121C, POMT1, POPDC2, PPA1, PPIC, PPM1E, PPM1G, PPP1R14C, PPP1R18, PPP1R3G, PPP2R5C, PPP5C, PPRC1, PRDM1, PRDM5, PRDX4, PREP, PREX1, PRKAR1A, PRKCD, PRKD2, PRKDC, PRKX, PRMT2, PRMT2IP, PROS1, PRPF18, PRPF31, PRR36, PRR5, PRSS57, PRXL2A, PSAP, PSMB10, PSMB8, PSMC1, PSMD3, PTDSS2, PTEN, PTER, PTGER4, PTGFRN, PTMS, PTP4A2, PTPN12, PTPN18, PTPN4, PTPRE, PTPRK, PTPRO, PTRH1, PWWP2B, PYGM, QSER1, R3HDM4, RAB19, RAB33A, RAB37, RAB4A, RAB6A, RAB8A, RALA, RALYL, RAMP1, RANBP10, RAP1B, RAP1GAP2, RAP2A, RAP2B, RAPH1, RAPSN, RARA, RARG, RASA3, RASD2, RASGRP2, RASL11A, RASL12, RASSF2, RASSF3, RASSF6, RAVER1, RBL2, RBM44, RBM47, RBPJ, RCBTB1, RCC2, RCN3, RCSD1, REEP5, RELL1, RELN, REPS1, REPS2, RETREG1, RFLNB, RFTN1, RGCC, RGS1, RGS10, RGS14, RGS16, RGS3, RHBDL3, RHOC, RHOH, RHOQ, RIC1, RIC8A, RIGI, RILPL2, RIPK2, RIPOR2, RNF126, RNF138, RNF144A, RNF157, RNF166, RNF167, RNF19B, RNF213, RNF32, RNF38, RORA, RPAP2, RPH3A, RPN1, RPS27, RPS6KA5, RPUSD1, RPUSD3, RRAS2, RRM1, RRM2B, RRP12, RSAD2, RSU1, RUBCNL, RUNDC3B, RUNX1, RXRA, RYR1, S100A10, S100A8, S1PR1, SACK1D, SAMD3, SAMD4B, SAMHD1, SAT1, SAXO6, SBK1, SCART1, SCCPDH, SCML4, SCP2, SCRN3, SDC1, SEC14L1, SEC24A, SELENON, SELL, SELPLG, SEMA4B, SEMA4F, SEMA6B, SEPHS2, SEPSECS, SEPTIN1, SERBP1, SERINC5, SERPINB1, SERPINE2, SERPINI1, SERTAD2, SETD3, SF3A2, SFXN3, SGK1, SGK3, SGMS1, SGSM3, SH2D1A, SH2D2A, SH3BP1, SH3BP2, SH3BP5, SH3GL3, SIAH2, SIDT1, SIGIRR, SIL1, SIRPA, SIRPB1, SIRPG, SKAP1, SKI, SKP2, SLA2, SLAMF6, SLAMF7, SLC12A2, SLC12A7, SLC15A1, SLC16A10, SLC16A2, SLC17A9, SLC19A1, SLC19A2, SLC1A3, SLC1A4, SLC1A5, SLC25A10, SLC25A12, SLC25A24, SLC25A33, SLC25A39, SLC25A42, SLC27A4, SLC28A2, SLC29A1, SLC2A6, SLC2A8, SLC35G1, SLC38A8, SLC39A14, SLC39A6, SLC41A2, SLC43A3, SLC4A7, SLC66A3, SLC7A1, SLC7A5, SLC8B1, SLC9A6, SLC9A9, SLCO2B1, SLCO3A1, SLFN12, SLFN12L, SLFN5, SMAD3, SMAD4, SMAD7, SMAP2, SMC5, SMIM15, SMIM24, SMIM33, SMPD4, SMPDL3A, SMYD2, SNRNP70, SNTB1, SNX10, SNX2, SNX20, SNX9, SOAT2, SOCS2, SOCS3, SOCS6, SP110, SP140, SPATA24, SPINT2, SPIRE1, SPN, SPOCK2, SPP1, SPPL3, SPRY1, SPRY2, SPTY2D1, SQLE, SRBD1, SREBF2, SRGN, SRP54, SRRD, SRRM1, SSBP3, SSH2, SSRP1, ST14, ST3GAL1, ST3GAL6, ST6GALNAC3, ST8SIA4, STARD10, STAT5A, STAU2, STEAP3, STIM1, STK32C, STK35, STK38, STK39, STMN2, STON2, STX11, STX2, STX7, SULF2, SULT2B1, SUN1, SUPT16H, SUPV3L1, SUSD1, SUV39H1, SV2C, SWAP70, SYCP3, SYF2, SYK, SYPL1, SYTL1, SYTL3, TACC1, TAF11, TAF5, TAGAP, TAPT1, TAS1R1, TBC1D10C, TBC1D2, TBC1D20, TBCE, TBL1XR1, TBX21, TCF4, TCF7, TCP1, TCP11L1, TCTN1, TDP1, TECPR2, TENT5A, TENT5C, TESC, TESK1, TESPA1, TEX2, TG, TGFBR2, TGFBR3, THEMIS, THEMIS2, TIAM1, TICRR, TIFAB, TIMM44, TIMP2, TJP2, TK2, TLE4, TLNRD1, TM7SF3, TMC6, TMC8, TMCC1, TMCC3, TMEM109, TMEM184C, TMEM185B, TMEM242, TMEM250, TMEM255A, TMEM273, TMEM59, TMIGD1, TMPRSS13, TMTC4, TNFAIP3, TNFRSF14, TNFRSF18, TNFRSF25, TNFRSF4, TNFSF10, TNFSF11, TNFSF13B, TNFSF14, TNFSF4, TNFSF8, TNFSF9, TNIP3, TOB1, TOMM40, TOMM70, TOX2, TP53RK, TP73, TPCN1, TPM1, TPRG1L, TRABD2B, TRAF1, TRAFD1, TRAK1, TRERF1, TRIB1, TRIM28, TRIM34, TRMO, TRPC4AP, TRPM1, TRPS1, TRPV2, TSEN2, TSPAN13, TSPAN14, TSPAN17, TSPAN2, TTC39B, TTLL11, TUBB6, TUG1, TUSC3, TXK, TXNDC5, TXNIP, UBA1, UBASH3A, UBASH3B, UBL3, UBR7, UNC13D, URB2, USE1, USP28, USP3, USP5, USP51, USP6NL, UST, UXS1, VAMP4, VAMP5, VANGL2, VAT1L, VCP, VEZF1, VIM, VPS37B, VPS50, VRK3, VWA8, WDFY1, WDHD1, WDPCP, WDR31, WDR35, WDR4, WDR6, WDR90, XAF1, XCL1, XCL2, XCR1, XIAP, XKR5, XRCC1, XRN2, XYLB, XYLT1, YBX1, YBX3, YPEL2, ZBED4, ZBP1, ZBTB12, ZBTB18, ZBTB4, ZC3H12C, ZC3H7B, ZC3HAV1L, ZCCHC14, ZDHHC20, ZFP36, ZFP36L1, ZFPM1, ZMYM5, ZNF195, ZNF280B, ZNF341, ZNF429, ZNF598, ZNF678, ZNF695, ZNF700, ZNRF2, ZRANB3, ZWINT
